Gene lists read by software from the paper's tables and supplementary files (Rummagene). Names were converted to human gene symbols, whatever the organism studied; row order is not kept.

Genes (116): AKAP11 FGF14 PPP2R2C CAMK2A TRPC5 PCDH11X GPC1 LRRC7 BTG2 DGKG R3HDM1 SLC25A3 PKM ACTN1 SUGP2 CCL2 CAMK2B MAP3K13 APOC2 OSBPL3 TMSB10 NEDD4L CYP46A1 KCNQ2 EEA1 CARNS1 FRY ATP9A NSF BLOC1S1 ADAMTS4 MCF2L2 BCL2A1 VWA8 CTNNA2 FNDC3A NCDN MNAT1 AMMECR1 CA11 ENO1 MYO16 NUAK1 ATP6V0A1 STAU2 ATF3 ACTB B3GNT7 CLCN4 ANKRD12 COL11A1 BMAL2 ATP6AP1 PTPRN SNCB ARLN PLEKHA5 MAPK9 APBA2 TMEM131 ARRDC2 CA2 NUCKS1 MAST4 PLS3 GNB5 RORA ARID1B USP11 IPCEF1 C5AR1 NDUFS1 ATP1B3 EPHA3 GRAMD1B KCNAB2 ATP5MC2 ALG11 AZGP1 FHL1 LMO3 DKK3 VPS13D MEF2A RASGRF1 ADIPOR2 FSTL4 CDH10 ATP2B1 CLEC16A FAM13B CDK14 NALCN NCKAP1 GABARAPL2 NAV3 RASAL2 SYT1 ARAP2 SYP GABRA1 CAPN3 NGEF TLL1 CELF2 ARHGAP10 RPL31 TARBP1 BCAS1 AIF1L C21orf91 TRHDE CA14 HDAC9 ADD2 MGLL
Column: 13059_2020_2257_MOESM12_ESM.xls-Human_geneLists-Sorted_Zhang_Oligodendrocyte
Caption: each cell type, having derived cell-type markers from independent (“Methods and materials”; Additional file **12**)  Additional file 12: Table S11. Cell type marker lists used in analyses

Genes (113): SMARCA2 FAR2 EFR3B HECW1 OXCT1 MDH1 APLP2 RORA MAGI3 RBM5 SEC62 RPS6KA2 OSBPL8 RBFOX1 DGKG RUNX1T1 DOCK9 DAAM1 NSF CYFIP2 RNF24 SYT1 PCDH11Y FRY TRPC5 RPH3A PRKAR2B THSD7A RAPGEF4 PLCB4 CDC5L EPB41L1 TNRC6A CACNG3 DOCK3 RBFOX2 SLC4A8 CDKL5 ANKS1A VPS41 HIVEP2 MEF2C GNB1 SEZ6 NISCH NFIX CAMKK1 GLG1 PKN2 COL19A1 COL11A1 FAT1 DDX24 PDS5B HSP90AA1 MAST4 DOK5 PTPN4 TRHDE DOP1A LRRFIP2 PEBP1 RARB NTN4 CTTNBP2 PKP2 CTNNA2 PLEKHA5 HSP90AB1 CDK14 RHBDD2 RASAL2 IDS RIMBP2 REEP1 SYT13 ARHGAP44 COL16A1 LIMCH1 DKK3 AMPH CBLN4 MAP2 NUDCD3 SYN1 OSBPL3 ABCC8 PKD1 PAK3 STMN4 EPB41L3 ADCY2 SEZ6L GNAS RABGAP1 SLC6A7 SLC22A17 KIFAP3 CELF4 RUFY3 OSBPL6 PAFAH1B1 SYT7 EPHA6 RHOBTB2 TTC28 DGKD ATP2C1 ARHGAP5 NEBL GAS7 PVALB FAM168A
Column: 13059_2020_2257_MOESM12_ESM.xls-Human_geneLists-SingleCell_Lake_ExcitatoryNeuron
Caption: each cell type, having derived cell-type markers from independent (“Methods and materials”; Additional file **12**)  Additional file 12: Table S11. Cell type marker lists used in analyses

Genes (30): TRIO TAC1 EPHA3 REV3L NRXN3 GABRA1 TIMP2 MYO16 CACNG3 IDS CYP46A1 ARHGAP44 ADAM22 MDH1 HDAC9 GAS7 THSD7A NIPAL3 NEDD4L INPP4A PRKAR2B ANK1 CDH10 CLEC16A SAMD4A IGF1 LRRC7 MYCBP2 ATP6V0A1 TENM1
Column: 13059_2020_2257_MOESM12_ESM.xls-Human_geneLists-SingleCell_Lake_InhibitoryNeuron
Caption: each cell type, having derived cell-type markers from independent (“Methods and materials”; Additional file **12**)  Additional file 12: Table S11. Cell type marker lists used in analyses

Genes (108): GCH1 OPTN TMEM39B VEZF1 CNTNAP2 TM9SF4 CEP41 HTT NAA15 KATNAL2 SLC6A1 ADNP MYO5A SOD1 PSEN1 SHANK2 MEF2C RORB UBR1 STXBP1 MBOAT7 GIGYF2 ITPKB SCN9A CTSC ASH1L MACROD2 GFAP KCNQ3 UBQLN2 APOE PPP2R5D GIGYF1 MKX GRIA1 CTTNBP2 PRKAR1B ELOVL7 COMT SNCA CACNA1E CD2AP OGFOD2 STK39 MAPT HSPA2 UNC13A GABRB2 SHANK3 SH3GL2 CIC PPP1R9B ATP13A2 BTRC SYT4 GABRB3 CCNF DYNC1H1 MAP1A SORBS3 CHD8 TRAF7 FUS CACNA2D3 MIB1 ABI3 ANK2 TREM2 SCN2A GNAI1 TRIP12 APH1A MCCC1 KMT5B UBN2 BAZ2B ILF2 HECTD4 MICU3 MAGEL2 LRRK2 CNTN4 SCFD1 LRRC4C RAB39B FERMT2 TMEM163 TBL1XR1 TNRC6B SATB1 VPS35 KAT2B TCF7L2 TMEM175 CUL3 AKAP9 CNOT3 TRIM23 CHD2 MYT1L CLU CELF4 GRIN2B RAI1 NINL BCL11A NRXN1 SYNJ1
Column: 13059_2020_2257_MOESM9_ESM.txt--Gene_Ensembl; 13059_2020_2257_MOESM9_ESM.txt--Gene_Name
Caption: other genes displayed significant kME divergence in at least one brain region (Additional file **9**)  Additional file 9: Table S8. High confidence disease associated genes diverged from mouse

Genes (66): ZFP14 ARHGEF7 ZNF536 ZNF16 TEAD3 ZSCAN16 HSF2 POU3F2 HSF5 ZNF431 ARID3A HOXB6 NKX6-2 SNAI1 SPI1 NR2E1 ZFP69B HOXA6 HOXA4 HOXA7 HOXB1 MIXL1 SKOR2 MTF1 ZNF496 ZNF266 ZNF573 ATM ZNF681 ZNF235 PDX1 ZNF789 ZSCAN4 POU4F3 POU4F1 HOXB4 ZNF141 STAT5A HOXD4 ZNF549 FOXP3 SPIB SIX6 SRY DUX1 HOXC4 ZNF841 TCF4 ZNF236 FOXC1 ZNF713 ZNF497 LHX5 EVX1 REST ZNF816 TCF3 ZNF528 STAT5B ZNF433 ZNF91 GATA1 MEOX2 FOXR2 LHX6 HOXA2
Column: 13059_2020_2257_MOESM6_ESM.txt--Transcription_factor
Caption: were enriched in the promoters of these diverged cell-type genes (Fig. 5b, Additional file **6**)  Additional file 6: Table S5. Transcription factor binding site enrichment analysis for diverged genes of consensus cell type modules

Genes (1134): FHOD3 ADAMTSL1 CSTF3 MLF2 GABARAPL1 ADD2 RWDD2A EFNB3 IL17RD SNRPD1 CCDC184 PHB2 STAT3 CD302 SRL CACNB1 AP2A1 NTHL1 MRPL16 DENND3 MAP3K9 IGSF3 SSB PGBD1 GABRE SLC1A5 SGSM2 TFEB HAPLN3 FGD2 QDPR PPP1R1B PODXL2 GPR37 CLSTN2 FNDC3A FASTKD3 MAP3K5 ASPHD2 INSYN2A MILR1 NKIRAS1 ZNF76 EPB41L5 GAP43 RELL2 BIVM TOMM7 OLIG2 RTF2 LIFR ADD3 SOX9 MYOT SCN3B AP1S1 MOB3B CRYM GPR162 ABHD17B SULT4A1 TMTC4 NDRG4 MRPL46 DNM1 PAX6 PXN CDC14A DCHS1 SLC12A5 LAMTOR4 CPT2 FAM162A PRKCE GABRG3 DOCK8 RECQL5 SCN2A PPP2R5B PCDHGB6 CBX6 ICAM2 SNX18 IRAK3 MCC SH3GL3 DOK4 SLC27A5 S100A4 MSI2 NHP2 PRKCB KRAS CDC42EP1 HIF3A ZMPSTE24 TRAM1 CCT7 RGS6 PDCD1LG2 LCP2 IRAG2 BUD31 MECOM LRRTM1 ENTPD6 CACNB2 MAGED1 NOTCH3 METTL5 S1PR3 CCNE2 CHCHD2 TAF7 PIANP CLSTN3 NAGS TRIM41 IL17D COX16 PBX3 CA11 RHBDD2 TMC6 SLC8A3 SOS2 GOSR1 AOAH DDAH2 PRKCD GRTP1 AKAP5 SLC8A2 ABCG4 BEND6 PAPLN SRP9 SLC25A22 GCA GNG12 LRP2 PRPF38A LNX1 ZDHHC2 ELMOD1 RHOJ EGFR RGS20 GNE SVEP1 INTS14 KEL APCDD1 NR2E1 JPT2 PARN SDC2 SELENOW STAG1 PELI3 AMPD2 NAA35 VAMP8 PCDH8 B3GALNT1 FGF17 SMAP2 SMARCC1 PLEKHG3 MTMR14 OLFML2B COL8A2 UNC13A TMEM25 AMOTL2 PARD3B SORCS1 LOXL2 TAL1 ZNF24 ZNF354B TMEM156 PLVAP SASH1 ARHGDIB TSPAN6 TRPC5 SOX8 DPYSL3 BLCAP LMO2 NR2C1 GPAM PER3 TPD52L1 THY1 BMP7 MAP7 KIAA0408 MANBAL ABCD4 SHE PLPPR4 CHGB STAG2 DHTKD1 ATP5MF COPG1 RGS19 CDH13 CRMP1 MINDY1 PLD3 GFRA2 FZD4 PRKCA ITGA2 NKAIN2 PEX2 ANAPC13 ACD KCNK10 PTGER4 PALD1 NIBAN1 NMRAL1 LARP6 PRKCZ C1orf115 BSPRY A4GALT PSMC1 ECHDC1 ETS2 CDK20 ATP6V1F SHANK2 AIF1L LSM4 ATM MSR1 RPL27 ABCA2 SNRNP70 PSMD1 ETNPPL SEZ6L KLHL1 LRRC8D PLXNA4 TJAP1 TMEM119 CSRP1 CBLN2 TMEM130 SYT3 SYT13 AK3 C6orf136 POP7 FAM131A TMEM102 MBTPS1 AXL HK1 UBL7 BCL6 KICS2 GPR26 CD14 CIAO2B MS4A7 ARID4A RNF20 DNAH17 SNCA RNASE1 SPTAN1 HPGDS USP11 RIN2 CLMN SHTN1 SLC35F5 ZMYM1 LPP FA2H CNTNAP1 EXOSC5 GRK3 PRPF4 ALOX5 WDR1 LTAP1 ZCCHC8 RNF182 RBM34 HAPLN2 PPFIBP2 SLC6A17 NDUFA2 ME3 IL1RAPL1 PLPP2 ATP2B2 MRPL43 DDX1 ADORA2B TMX1 TRAF3IP2 SYNJ2 ALPK1 EHD3 SLC24A3 WDR33 FGF1 FBLL1 GABRA3 APPL2 INPP5J ARRDC1 ERP44 CAMKK1 REV1 TMEM18 DPF1 FAM13C DLEU7 ADCY7 OPHN1 EPAS1 TGIF2 OGDHL CADM1 SLC8A1 GLB1L2 CDKN1C CAPN2 PFDN5 EPHA2 RTKN ROBO2 EMC9 LRRC63 PHKA2 DPP6 CHRNB2 RHOC MATN2 NAA30 EIF3E CILK1 VSTM2A EFHD1 VASN HOMER1 TMEM59L PLEKHA7 IL18 DAPK2 PTPRN2 ACOT7 BRK1 RPUSD3 RBM47 TBC1D9 FOXRED1 NFIA MARCHF4 PLAT APBB2 TCEA2 AGO3 COL1A1 C2CD2L RCN2 PAMR1 NEURL1B CASKIN1 LEPROT DRG2 FCHSD2 LNP1 TTC17 AP3B2 PHLPP2 RITA1 SLC9A6 RDH12 RNPC3 CBLN4 C7 FASTKD2 PPFIA1 SUSD3 KCNJ5 STING1 PKP4 AMER2 ZNF644 PLA2G4A PGF IRF8 RTN3 COL4A2 TMEM175 GULP1 TBX3 MYO1G PAQR6 CBX7 MICAL1 HPN SKIC2 PLEK ARHGEF15 GDPD2 SH2D5 LY96 DLGAP1 CREB5 WAS CCDC106 UQCC1 HEY2 GIMAP1 GDF15 B4GALT7 GABRA5 PPP2R5A MSX2 SYT5 ZNF25 PODXL THOC7 CDK5 EIF3D ELAPOR2 BTBD19 HENMT1 POGLUT3 ERLIN2 MYLIP FN1 ITPR1 SRRM3 CADM3 CD40 COL6A2 EXOSC4 SLC19A3 PDLIM4 LDLRAP1 CHN1 LIN7B MRO JAM2 RBFOX2 KCNH2 DUS1L USP37 PPP1R3F MIB1 CHURC1 FAM3C ENPP2 PROSER1 POPDC1 RPL19 MRPS14 GRAMD1C SEZ6 DYNC1H1 STAMBP MID1 DOCK10 PRKAB2 SLITRK5 NGEF FAM167A THSD4 KIAA0513 CNIH2 RAB3IL1 RAB24 MGME1 SIRT2 HDAC11 MRPL51 SLC16A9 VCPKMT BSCL2 LYSMD3 DYNLT5 SACK1G IP6K3 ADM UBE2K EGLN2 CACNA1E CCNDBP1 C1QTNF1 STAT6 SPOCK3 ARID4B TLN1 ATP10A COLGALT2 NFKB2 CLVS2 KIF7 RIMS4 MPP1 HSPG2 COL14A1 PLAC8 ANTXR1 GATM GK5 PGP PTPN7 PARP9 CAMKV RBM45 ALDH9A1 CNTN5 DDX27 GUCY1A1 EML4 KAT14 KCNG3 TMEM235 SLC4A3 SLCO3A1 TSEN54 GNAL MRPS30 COPG2 NRROS OXR1 ANKRD13A KCTD16 NIT2 CALN1 MFSD2A SETD2 BMERB1 TAC1 ARHGAP20 LINGO2 GTF3C3 MAP6 IFT81 PIK3C2B ZSCAN12 RASGEF1A FUT8 CCDC92 SLC9B2 HEXB CCM2 SNX10 CEP95 PALMD NCLN EXOSC9 FREM2 NT5DC1 NOL10 NMI NPY5R ICMT GGT7 PLIN4 UNC50 CERS2 FBXW4 LDB2 STK32C FBXL16 CNTN3 UNC5A WDR54 ARV1 CHST3 CAPN3 PREX1 HSPA2 C18orf54 PTPRM C11orf87 MYO1E HELZ2 PNMA2 SRPX GABRA4 SLC17A9 MADD GRIPAP1 LCP1 RAB31 HAVCR2 SAMSN1 EIF3M PPME1 SSPN AMPD3 THRB ATG4C CYTL1 RBPMS PTDSS2 SCIMP ANXA1 HTR2A PSMB2 CACNG8 THBS1 ZFAND6 SLC45A3 NRIP3 TBC1D12 ARHGAP31 ZNRF3 CYBB TAF6 SPARC MRPS15 DEPTOR JPH2 COBL EIF4EBP1 ABHD15 SLC35F1 TMEM87A SKIC8 COMMD6 ARHGAP25 CNR1 TMEM63A GTF2A1 OPALIN ID3 C11orf58 PRICKLE2 USP22 RHOA ZHX3 MAST1 UCHL5 CPPED1 PLIN3 ARHGEF37 CPVL MERTK SLC12A4 SHROOM4 DCPH1 EDIL3 RIMS3 RGS4 LRRC73 PAQR5 REPS2 COL6A3 ASIC3 EEF1A2 SV2A RNF125 NELL1 JAKMIP1 TRAPPC12 HTR2C STX1B AKAP19 RAP1GAP GAL3ST1 EPHA5 FRAS1 FAU LPAR6 TCEAL1 ENTPD3 TXNL4A SMIM5 EHD4 LPAR1 TAFA2 AMPH ATP6V1B2 GASK1B PADI2 CACNA2D4 HDAC1 MTMR7 RFC4 CHRDL1 SHC1 SFRP1 LRTM2 RELL1 MRRF NRSN2 ADA NEK7 GPC5 TMEM266 BTNL9 CALY RTCB ZDHHC6 PHF24 ERGIC3 CGREF1 UBE2QL1 ACSL5 MATN3 UBE2B NOS1 PSMG3 KANK3 SDAD1 SRGAP1 ENTREP1 RXRA RAB11FIP2 KLHL20 SEC14L1 ORC5 WRN ADGRA3 UVRAG PTPN5 RNFT2 STC1 DCTN3 SMOX MLST8 EVC UBE2N GALNT1 FXYD4 CPNE3 ARHGAP22 EHD2 LCMT1 PHLDB2 LPAR5 AP2M1 RAB15 SPI1 ACVR1C STT3A SUN2 GRIA1 F11R RMDN1 GOLGA7 SPINT2 RABGEF1 RPP25 ELP4 PEAR1 KCNE4 CMTM7 RET THOP1 PTPRO ELAPOR1 SORT1 PIM1 UNC5D PEG3 CMC2 SPRYD3 GSPT1 ACVR2B HAGH HTR5A CAMK4 AGBL4 DDIT4L SLC39A12 TIMP4 NXN BBS5 C3orf18 RAMP3 CLCN4 C9orf85 PRRG1 SLC2A1 PPP1R3D IL17RA EEIG2 SSR4 CDH8 GLT1D1 BBX UBXN10 ELAVL2 SPOPL CUEDC1 CDK6 NSG1 CGAS CDK7 ENDOV FAM124A LIPA SEC14L5 MCTP1 CHL1 FLYWCH2 PCDH7 MOSPD2 TRPV5 FAR1 ESD PTPRT SMC3 HSPA12B TMEM268 SLC1A6 FARSA FAM178B PUS1 RASA1 NCOA7 ZFP14 CDR2L ARHGEF33 KDELR2 CETN3 GALNT11 BTBD9 MYBL1 NIPAL3 TRIM38 GNA12 LGR5 ATP6V0C DIP2B DEF6 INPP4B PRPF31 FBL DEPDC7 NEURL1 LDOC1 TMEM106A ERCC3 GPR22 SEMA6D ZNF18 GRIN2B PTPDC1 LAYN FAM76A KCNN1 PAIP2B ADIPOR2 SNAP91 FAM222A NFE2L2 CPNE1 SCLT1 LAMP5 PGM2L1 DSP DYSF HLA-DMA TAGLN ROBO4 AFMID MIX23 ATP5F1B MYO10 DOCK7 VIPR1 RYR3 NUDCD3 CAMK1G NUP133 CRB2 TMEM205 RIPOR1 STX1A RFNG CCNA1 SENP1 ITSN1 AP1G2 PDPN ANO5 USP20 SEZ6L2 IFIT2 PPP1R3B KCNV1 FAM241B AEBP2 PDZD2 PPP1R9B COCH CNN1 NOVA2 ZFP57 LY86 FSTL1 GOLGA5 DDAH1 ACTL6B CIZ1 L1CAM VSNL1 DLG4 TMEM255B TENT5C RNASE6 BAG1 CMPK1 FAM124B DUSP26 SCPEP1 OLFM2 OGFRL1 NFYA IFT43 B4GALT1 RAB20 IGFBP7 RGS7 CD2AP INPPL1 ATF3 COQ10A PFDN2 STYK1 HERC2 MACROD2 TUBB6 MAPRE3 FAM199X ITGB4 TYMS STK38L GOLGA4 FAM193B MYO16 CTSS UCKL1 KCNT2 TTC9C PKN3 APOL6 PDZD7 PTPRN TASL RUSC2 TFPT SECISBP2 LCN10 NCDN P4HTM BCAT1 GET4 MAG PREX2 STOML1 GALNT17 CEP170B CIBAR1 FLVCR2 MYCT1 ZFYVE27 CLEC1A ANXA3 ARHGAP30 GLS2 MYG1 KLHL32 ERICH3 DNTTIP1 KCNS2 FCER1G TINAGL1 TEAD2 FHL5 SCN8A EIF3F RBPJ UXT HARS1 SMG9 TRPM6 S100A6 TMEM267 RPL23A ADCY4 RAB40C TBX2 ZER1 ATP13A2 C3orf70 RASSF8 DCLK1 REEP2 PRDX5 GRM7 ABHD8 ATP6V0D1 IGF2 ATP1A1 PNCK NEDD1 TAGLN3 ANXA6 SLC35B3 CDC42 ZC3H6 STRADA MTSS1 TNFSF13 TCN2 SLC13A5 SAMD4A COX18 SLC32A1 ARFGAP2 TMEM64 INPP5A LPL RAPGEF5 NIN TBPL1 PALS2 RIF1 GPI IGFLR1 NCF1 MANEAL KCNMB1 DOC2A LONRF1 TMEM47 EIF4EBP2 TNFRSF25 RPN2 ZNF804A TAFA1 PHYHIP NKX6-2 FAM181A SNCG ATP6V0A1 ZKSCAN8 CHCHD1 MGA NWD2 NKAPD1 ATP13A4 ZNRF1 TMEM240 CCDC57 MRPS11 PSAT1 RPS14 ENO2 CAB39 MEA1 OVCA2 LRRTM4 ABI3 DECR1 USH1C VPS26B LPCAT4 CD163 DIAPH1 DPP7 ABLIM2 CNNM1 OTUD5 GPSM3 ABRACL PI4KA PRIMA1 SOX6 CLPTM1 ZMAT1 ACTA2 ERI1 PSTPIP2 STK25 TOX PPP2R1A NDRG1 CASP7 MYOCD STK10 NTNG1 C2CD2 BACE1 RGMA PLCB2 MOB3C PLLP TMEM60 RASSF7 LIPE ZNF189 FSD1 UBA2 RPS6KA1 IL16 KIAA1143 CELF3 ACSL3 PLXND1 RGS18 ST3GAL3 NXF1 BAALC SLA VWA5B2 UBL3 CHD8 LONRF2 SAR1B MYO7A PPP1R3G TMEM219 BTBD16
Column: 13059_2020_2257_MOESM8_ESM.txt--Gene_Ensembl
Caption: region-specific divergent genes, where kME divergence is restricted to particular brain regions (Additional file **8**)  Additional file 8: Table S7. Region-specific divergent genes

Genes (1132): SLC17A9 MRPS30 AMOTL2 AMPD3 SLC8A1 ABCG4 TMEM63A GPC5 IL17D NWD2 ARFGAP2 ITGA2 DEPDC7 PSMB2 ZNRF1 NDRG1 MACROD2 ARHGEF37 PLPPR4 SLCO3A1 EPAS1 IGFLR1 DRG2 TAGLN3 PAMR1 SRRM3 ARID4B CCDC92 FLVCR2 GASK1B SV2A REEP2 LIN7B SULT4A1 CNN1 A4GALT NEURL1B RGS4 GOSR1 GRIPAP1 B4GALT1 PRKCB PPME1 TMEM59L DHTKD1 FHL5 ELAVL2 COLGALT2 FASTKD3 MYO10 SAMD4A AP2A1 DLGAP1 NTHL1 ME3 RGS6 NMI DLEU7 ACD DCLK1 HAVCR2 PRKCA DIAPH1 TMEM87A HTR5A LPP PCDH7 STC1 CASP7 PPP1R3B THRB ITGB4 NHP2 NEK7 JPH2 CTSS ADGRA3 PPFIA1 MYO1E HTR2C EHD2 GPR37 KANK3 EGLN2 RAB40C RPL27 HAGH F11R PLEKHA7 EHD4 CUEDC1 ST3GAL3 PLD3 SYT13 RHOA MAP6 USP37 SEZ6 ZNF189 OGDHL TRAF3IP2 UNC50 BBX CD14 CHST3 CAMK1G TASL TBX3 ITPR1 CACNB2 ARRDC1 CLVS2 LMO2 ZNF76 PTGER4 UNC13A NR2E1 RPS14 CEP170B SEC14L5 CACNG8 COMMD6 SLC12A5 CCM2 ENDOV TMEM205 PRICKLE2 CDKN1C INPP5J ANTXR1 INPPL1 HOMER1 UBXN10 DPP7 IP6K3 LPCAT4 IRF8 CALY CRB2 MAP3K5 SMARCC1 ZNF644 WAS FGF1 IGSF3 ATG4C QDPR ATP10A RASA1 NFKB2 RNASE6 WDR54 UBE2K NEURL1 DOK4 NFE2L2 AFMID PALMD TOX USP20 MBTPS1 GRTP1 KCNH2 SMIM5 DPYSL3 RAB20 ACSL3 NTNG1 TMEM47 CLSTN2 MEA1 RHBDD2 TRAM1 CETN3 PGF DDX1 AK3 FOXRED1 HPGDS DPF1 MTMR14 ADD3 DEPTOR PLPP2 SEMA6D GPI GPR22 SVEP1 OTUD5 SNX10 CBLN4 SPINT2 ETS2 ATP6V1B2 ITSN1 SLC19A3 GOLGA4 EIF3E VAMP8 ANKRD13A ADCY7 TMEM18 FN1 DYNC1H1 PLVAP CACNA2D4 FAM124A NSG1 ANXA6 ACSL5 ELMOD1 REV1 ID3 SLC35B3 GCA C11orf87 SOS2 GK5 HERC2 RPS6KA1 BACE1 HSPA2 CBX7 SLC24A3 RECQL5 THY1 FAM178B SHE LGR5 PREX2 PTDSS2 KIAA0513 PALD1 USP11 GRAMD1C ACOT7 TNFRSF25 RBM45 ABLIM2 SOX9 STOML1 ARHGEF33 UCKL1 LY96 PODXL TRAPPC12 NOVA2 TJAP1 MOB3C C2CD2 LRRTM4 BEND6 LTAP1 SMAP2 SPTAN1 EHD3 ATP2B2 RIN2 FASTKD2 MILR1 GNE ARHGDIB GFRA2 MERTK GNAL ALDH9A1 IL17RD NOS1 ADORA2B KRAS CDC14A RITA1 MRPL46 STRADA NCDN CAMKV MRPL51 GDF15 TUBB6 LPAR6 COL1A1 BTBD19 BCAT1 MYCT1 GRM7 ZNF24 BBS5 PLEK SHANK2 RPL19 DENND3 AXL PDCD1LG2 WDR33 CERS2 SMG9 RABGEF1 APOL6 APCDD1 EPHA5 UVRAG CA11 FBXW4 EIF4EBP2 MS4A7 SEZ6L ELP4 AEBP2 TMEM266 MRPS15 ZFP57 PRPF4 IL16 B4GALT7 APPL2 DOCK8 OGFRL1 CPPED1 CLPTM1 VIPR1 IFT43 ZDHHC2 MYOCD MYLIP PUS1 RELL1 PPP1R3F PPP2R5A PTPN7 ZMAT1 ATF3 PODXL2 RPUSD3 INSYN2A SLC32A1 ZNRF3 RGS18 FA2H PRPF38A SLITRK5 RAP1GAP PLXND1 SLC9A6 DUS1L CLEC1A LCP1 JAKMIP1 RNF125 ACTA2 CHGB RGS7 SLC4A3 RTKN LINGO2 VWA5B2 TMEM64 SLC12A4 MOSPD2 LONRF1 SELENOW TAFA1 OPALIN LOXL2 LDB2 SEZ6L2 PRKCD CILK1 DDAH2 COPG2 DSP COX18 STK38L MAGED1 MIX23 CCNE2 ABHD17B CNTN3 CCNA1 CHL1 FCHSD2 RET ZFYVE27 AKAP5 EGFR ERI1 PEG3 B3GALNT1 GAP43 TMEM175 TMEM268 ARID4A MFSD2A SAR1B PRDX5 ATP6V0C C2CD2L COL6A3 BMERB1 AMER2 TMEM240 PLAT RASSF7 TENT5C SLC35F5 TBC1D12 SRGAP1 KCNN1 ACVR1C WRN PLCB2 LIPA CDC42 HLA-DMA C1orf115 FNDC3A TMEM267 BTBD16 UBA2 RGS20 PLLP ATP1A1 CNR1 BTNL9 PSMC1 GALNT1 GALNT17 STK25 SCPEP1 GTF2A1 OPHN1 NUDCD3 RAPGEF5 ARV1 THOP1 DNM1 AOAH NKIRAS1 LY86 SSPN SHTN1 PIK3C2B MRPS11 GOLGA5 PTPRT BUD31 PGP IRAG2 TBPL1 UNC5D MANBAL DIP2B RPP25 ZC3H6 MSI2 NRIP3 ZNF18 LPAR5 UBE2B P4HTM HEY2 OLFML2B RHOJ FAM124B TINAGL1 SORCS1 IFIT2 EFHD1 SSR4 FAM193B CBX6 CREB5 SYT5 UNC5A GDPD2 GABRA5 SLC8A3 POGLUT3 PEX2 VASN PRPF31 MCC NAGS BAG1 UBE2QL1 ENTPD3 CNNM1 EIF3D MLST8 HPN MLF2 ADIPOR2 PAPLN FGD2 CD2AP PCDHGB6 ADD2 PPP1R1B ANO5 FLYWCH2 GPSM3 TYMS ABRACL ATP5MF CCNDBP1 NAA35 CGAS IRAK3 PHYHIP SPOPL KCNK10 RIPOR1 STYK1 FXYD4 UBL7 DPP6 CD302 ARHGAP20 NUP133 IGF2 STK32C RUSC2 C6orf136 ATP13A4 ROBO2 GPR26 TMEM106A FBLL1 RGMA CHD8 DDIT4L NIBAN1 STING1 OLIG2 NCLN DDX27 COX16 PKN3 COBL GLB1L2 MTSS1 LONRF2 PPP1R9B SMC3 RBM34 CRYM ZCCHC8 RWDD2A LRRTM1 UBL3 EPHA2 ARHGAP22 PEAR1 CYBB CHCHD1 RAMP3 MANEAL NGEF MARCHF4 SLC1A5 EML4 TMEM25 RXRA SPI1 CCDC184 SDAD1 CAPN3 IL18 DDAH1 DAPK2 AMPD2 SCN2A SCN3B MPP1 WDR1 UCHL5 NMRAL1 SETD2 TFEB MYO16 GIMAP1 ZFP14 NRSN2 TOMM7 CDC42EP1 HK1 USP22 RIMS4 TBX2 GNA12 PDZD7 BRK1 PPP2R1A MGME1 NEDD1 SHC1 GRK3 MICAL1 BTBD9 THBS1 EEF1A2 MGA CPNE1 GRIA1 PARP9 ABI3 GAL3ST1 RNF20 NT5DC1 ARHGEF15 SORT1 PLIN4 ERP44 CD163 EDIL3 C18orf54 AKAP19 SECISBP2 STT3A LYSMD3 KLHL20 CMTM7 MSR1 FAM181A GPR162 RDH12 KIAA0408 ALOX5 STX1B VSTM2A NRROS CDK20 PTPRN2 CNIH2 ARHGAP25 ZMPSTE24 EXOSC4 PNCK TAL1 PRKCE SNCG COL8A2 ANAPC13 UBE2N ZNF804A VPS26B SSB ADAMTSL1 SLC1A6 AGO3 INTS14 ADA SCIMP LRTM2 SASH1 RYR3 HAPLN3 PFDN5 PREX1 NKAIN2 CADM1 SAMSN1 FAM241B JAM2 PTPRO PI4KA ZDHHC6 PER3 ABHD15 ERICH3 NOTCH3 KCNS2 OLFM2 RFNG DNAH17 NCOA7 CLCN4 VSNL1 RBPMS RASSF8 ECHDC1 CACNB1 ADCY4 PTPDC1 PSMG3 EXOSC9 INPP4B NPY5R SLC8A2 TXNL4A ASPHD2 ATP6V0D1 LIFR HAPLN2 RFC4 PRRG1 S100A4 TMEM60 CEP95 NOL10 USH1C SPRYD3 PADI2 RAB24 FAM3C MINDY1 CPNE3 ZKSCAN8 ZER1 KICS2 LDOC1 PNMA2 PPFIBP2 ATP6V1F AMPH TRPC5 MATN3 SUSD3 ADM PARN AIF1L C7 TRIM38 NR2C1 DLG4 LPAR1 CIZ1 SLC35F1 RIF1 LRRC73 STAT3 RBPJ GET4 C9orf85 RNASE1 PPP1R3G SHROOM4 RTN3 HIF3A NKAPD1 PDLIM4 SNCA SLC13A5 PIANP TMEM102 GRIN2B ELAPOR2 STAG2 KCNE4 BMP7 SACK1G SLC45A3 DOCK7 RPN2 FRAS1 THOC7 RCN2 ERCC3 TPD52L1 PPP1R3D MYBL1 SGSM2 HTR2A BSPRY KDELR2 CHRDL1 CDH8 TLN1 TAF7 PROSER1 FCER1G NDUFA2 CASKIN1 SRPX FSTL1 TMEM119 TTC9C GABRE APBB2 ATP5F1B NCF1 EPB41L5 CAMK4 RIMS3 MAPRE3 RNF182 SLC16A9 LEPROT PRKCZ CMC2 S1PR3 TMEM235 POPDC1 DECR1 MCTP1 L1CAM ZSCAN12 NXF1 ZFAND6 KCNV1 COCH DCPH1 ASIC3 MAST1 ACVR2B CHN1 THSD4 DNTTIP1 GABRA4 EXOSC5 ACTL6B GTF3C3 KCNG3 CCT7 HARS1 KIAA1143 FAR1 SLC39A12 EIF3M MYOT GALNT11 FUT8 FAM131A NDRG4 CLSTN3 RAB3IL1 INPP5A HSPG2 CRMP1 C1QTNF1 EEIG2 KLHL32 GLT1D1 TRIM41 TBC1D9 SEC14L1 GOLGA7 GULP1 CDK6 CELF3 PELI3 SDC2 RBM47 MID1 BAALC NIN NIPAL3 PLA2G4A LARP6 DEF6 RELL2 LCMT1 COL14A1 DCHS1 SNX18 OVCA2 CALN1 CACNA1E TAF6 PKP4 PBX3 KCNMB1 LAYN SLA AP1S1 TCN2 LRRC63 TAGLN TNFSF13 UQCC1 CDK7 CDH13 PARD3B BSCL2 NIT2 TFPT NELL1 FAU ICMT ANXA3 SNRNP70 GABARAPL1 CGREF1 ENO2 GATM PSTPIP2 CHRNB2 ERGIC3 ARHGAP30 PHF24 BIVM PAX6 STAMBP MYO1G IL17RA PTPRN MAG ENPP2 HDAC11 RAB15 AP3B2 FAM167A SENP1 ENTREP1 SRL TMTC4 BLCAP SUN2 SLC27A5 ABHD8 ABCA2 C11orf58 FSD1 CNTNAP1 AGBL4 ANXA1 COL4A2 TEAD2 CPT2 MOB3B HDAC1 PFDN2 STX1A REPS2 AP1G2 LAMP5 RHOC LNP1 STAT6 GNG12 ATP6V0A1 LRRC8D CIBAR1 PLIN3 CCDC106 SLC2A1 DOC2A VCPKMT TRPV5 NAA30 SNAP91 FREM2 PAQR5 MRPS14 MAP3K9 HENMT1 TAFA2 MSX2 ARHGAP31 MYO7A MATN2 CBLN2 TMEM156 PDZD2 SOX6 ZNF354B SPOCK3 CPVL TAC1 MRPL16 HEXB STK10 COPG1 ERLIN2 FAM76A GABRA3 PCDH8 CAB39 ALPK1 SFRP1 RGS19 DOCK10 GGT7 METTL5 S100A6 FBXL16 GUCY1A1 MTMR7 EVC ABCD4 KCNJ5 PTPRM ORC5 CLMN TMX1 IFT81 SH2D5 CCDC57 SRP9 RAB31 KCNT2 ELAPOR1 EMC9 MIB1 MADD RTF2 RNFT2 COQ10A GSPT1 LAMTOR4 TRPM6 DYSF KIF7 RPL23A FGF17 HSPA12B ATM SPARC SCLT1 ZHX3 DUSP26 FBL MECOM RMDN1 LCP2 SOX8 KCTD16 MAP7 MRRF SIRT2 ROBO4 PDPN ESD MRO FAM162A BCL6 PLXNA4 LDLRAP1 PAIP2B PAQR6 CAPN2 CD40 CHURC1 PHKA2 SKIC2 PTPN5 C3orf70 EIF4EBP1 SCN8A CDR2L CSTF3 RTCB TSEN54 RBFOX2 SKIC8 SLC6A17 HELZ2 ETNPPL ZNF25 SYNJ2 FARSA PIM1 TCEA2 FAM13C FAM199X PLAC8 KEL IL1RAPL1 PGBD1 CIAO2B FHOD3 KLHL1 TMEM219 TCEAL1 MRPL43 PXN EFNB3 RASGEF1A LSM4 C3orf18 OXR1 PHLDB2 PHLPP2 POP7 CHCHD2 PRKAB2 SLC25A22 PSMD1 ENTPD6 FZD4 IGFBP7 TSPAN6 NKX6-2 TMC6 ICAM2 LCN10 EIF3F PGM2L1 PLEKHG3 UXT COL6A2 TMEM255B CAMKK1 TGIF2 CDK5 SH3GL3 ATP13A2 SMOX CYTL1 NFIA KAT14 RAB11FIP2 MYG1 PHB2 CNTN5 DYNLT5 PRIMA1 LPL GPAM LIPE LNX1 GLS2 GABRG3 SNRPD1 RNPC3 TTC17 NXN CSRP1 DCTN3 ZMYM1 CADM3 TIMP4 PPP2R5B SLC9B2 SYT3 FAM222A STAG1 AP2M1 PSAT1 TMEM130 CMPK1 NFYA LRP2
Column: 13059_2020_2257_MOESM8_ESM.txt--Gene_Name
Caption: region-specific divergent genes, where kME divergence is restricted to particular brain regions (Additional file **8**)  Additional file 8: Table S7. Region-specific divergent genes

Paper: PMC7844938 (part 3 of 3)
